Paper: PMC10691004
Source: Rummagene, which extracts columns of genes from supplementary tables. Genes are given as human symbols even where the study used another organism, and not in the table's order.

Column: 12906_2023_4254_MOESM1_ESM.docx-1-Symbol
Caption: chemical compounds from Evodia rutaecarpa were identified according to the inclusion criteria (Additional file **1**)  Supplementary Material 1
Genes (179): STAT1 NFKBIA ERBB3 NPEPPS HSPA5 EGFR AKT1 PTGS1 NCOA1 CA2 POR CHRM3 GABRA1 ACP3 CYP19A1 IRF1 TOP1 CHRM5 CCND1 IGFBP3 COL3A1 NFE2L2 BACE2 GSTM1 DPEP1 CYP1A2 ADRA1B PSMD3 RASA1 PLAT SLC6A3 HSF1 THBD CCNB1 IL1B CYP3A4 DPP4 ADRA2B GSK3B PPARA IL2RA KDR KCNH2 MMP9 CDKN1A RAF1 NCF1 ADRB1 MAPK1 IL4 MAP2 MYC PYGM IGF2 CHRM2 GRIA2 RELA CXCL11 GSTM2 E2F1 CHRNA10 F7 NOS2 IL1A ALOX5 MMP2 OLR1 NR1I2 MMP1 CYP1B1 CTSD DCAF5 ABCG2 IL10RB JUN TOP2A CLDN4 CD40LG RB1 NR1I3 IFNG DIO1 ODC1 CHRNA2 ADRA1D HSPB1 PCOLCE PON1 BCL2 ELK1 CASP3 TNF PPARG PRKCB BCL2L1 CHEK1 TP53 CXCL8 ERBB2 CASP9 ACACA ESR2 ICAM1 CASP8 EGF HMOX1 NR3C2 COL1A1 BIRC5 NQO1 SELE GSTP1 EIF6 PRSS1 CYP2B6 MAOB BAX ESR1 SERPINE1 CCNA2 RUNX2 HK2 CDK1 CYP1A1 CXCL10 ADRA1A PGR E2F2 CHEK2 SLC6A2 MMP3 PTGER3 MAPK14 AR PTGS2 SCN5A SOD1 COLQ CDK2 INSRR CHRM4 DRD1 DUOX2 CHRM1 AHSA1 CCL2 AKR1B1 PRKCA NOS3 RXRA CALML3 SULT1E1 SPP1 CHUK SLC2A4 PDE10A HIF1A GJA1 MPO PLAU VCAM1 ADRB2 HTR3A PPARD OPRM1 F3 CXCL2 RUNX1T1 PARP1 CAV1 HAS2 FOS VEGFA NCOA2 SLC6A4 RASSF1 ADRA2C IL6ST AHR
